Paper: PMC7590612
Gene lists read by software from the paper's tables and supplementary files (Rummagene). Names were converted to human gene symbols, whatever the organism studied; row order is not kept.

Column: 12935_2020_Article_1566.nxml--Symbol
Caption: genes (Fig. 4b), by which 10 candidate target genes were identified, including ERRFI1 (Table **2**)  Differential expression of 10 intersection genes in the GSE79097 microarrayIGF1MDFICNRP1ERRFI1CABP7SIK1INHBBCOL4A1NHSEIF4E3
Genes (10): CABP7, COL4A1, EIF4E3, ERRFI1, IGF1, INHBB, MDFIC, NHS, NRP1, SIK1
